Paper: PMC6594283
Gene lists read by software from the paper's tables and supplementary files (Rummagene). Names were converted to human gene symbols, whatever the organism studied; row order is not kept.

Column: OMCL2019-3187972.nxml--Genes
Caption: (2−ΔΔCt) value method, where ΔΔ = ΔCttarget − ΔCtβ−actin. Primer sequences are listed in **Table 2**  Primer sequences of mRNASIRT7TLR4IL-1βTAB1TNF-αIL-6BaxBcl-2β-Actin
Genes (6): BCL2, IL1B, IL6, SIRT7, TAB1, TLR4
